Gene lists read by software from the paper's tables and supplementary files (Rummagene). Names were converted to human gene symbols, whatever the organism studied; row order is not kept.

Genes (2393): A2M, A4GALT, AACS, AAMDC, ABCB1, ABCB9, ABHD17A, ABHD17C, ABI3, ABLIM1, ABO, ACOT13, ACP2, ACSL1, ACSL3, ACTB, ACTN1, ACTN4, ACTR3B, ACY1, ADA2, ADAM15, ADAM28, ADAM8, ADAM9, ADAMTS2, ADAP2, ADGRE1, ADGRE2, ADGRE5, ADGRG1, ADGRG6, ADH1C, ADI1, ADIRF, ADISSP, ADORA3, AFDN, AFF3, AGFG2, AGR2, AGR3, AGRN, AGTRAP, AHI1, AHNAK, AHNAK2, AHR, AIF1, AIF1L, AIM2, AK1, AKR1C1, AKR1C2, AKR1C3, ALCAM, ALDH18A1, ALDH1A1, ALDH1A3, ALDH1L1, ALDH1L2, ALDH2, ALDH3A2, ALDH3B1, ALDH6A1, ALDH7A1, ALDOA, ALG14, ALKAL1, ALOX5, ALOX5AP, ALPL, ANG, ANGPT1, ANK2, ANK3, ANKRD29, ANKRD35, ANKRD37, ANKRD9, ANKUB1, ANO1, ANPEP, ANTXR1, ANXA1, ANXA2, ANXA3, ANXA5, ANXA8, ANXA8L1, AOAH, AOPEP, AP1M2, AP1S2, AP2S1, APAF1, APBB2, APCDD1L, APLP2, APMAP, APOBEC3A, APOBEC3G, APOBR, APOC1, APOE, APP, AQP3, AQP5, AQP9, ARAP1, AREG, ARFGEF3, ARFIP2, ARG2, ARHGAP18, ARHGAP22, ARHGAP24, ARHGAP29, ARHGAP32, ARHGAP42, ARHGAP9, ARHGDIB, ARHGEF12, ARHGEF16, ARHGEF28, ARHGEF37, ARHGEF38, ARHGEF40, ARID5B, ARL1, ARL4C, ARL4D, ARMCX1, ARMCX2, ARPC1B, ARPC2, ARPC3, ARPC5L, ARRDC2, ARSD, ARSJ, ASAP2, ASAP3, ASB9, ASCL3, ASF1B, ASGR1, ASGR2, ASPH, ASPM, ASS1, ATF3, ATP13A2, ATP1B1, ATP2C2, ATP5F1E, ATP6V0A4, ATP6V0D2, ATP6V1B1, ATP6V1B2, ATP6V1C2, ATP8B1, ATP9A, AURKB, AUTS2, AXL, AZGP1, B2M, B3GALT5, B3GNT3, B3GNT5, B3GNT6, B4GALNT2, B4GALT2, B9D1, BACE2, BACH1, BACH2, BAG3, BAIAP2, BAIAP2L1, BANK1, BARX2, BASP1, BATF, BATF3, BCAM, BCAR1, BCAS1, BCKDHB, BCL11A, BCL2A1, BCL3, BDH1, BEND7, BEX3, BHLHA15, BHLHE40, BHLHE41, BICDL2, BID, BIK, BIN2, BIRC3, BIRC5, BLK, BLNK, BLVRA, BLVRB, BMP3, BMP6, BMP8B, BOC, BPIFB1, BPIFB2, BRI3, BSCL2, BSND, BSPRY, BST1, BTG1, BTK, BTLA, C11orf16, C11orf24, C12orf57, C12orf75, C16orf89, C19orf33, C19orf38, C1QA, C1QB, C1QC, C1QTNF1, C1orf115, C1orf116, C1orf162, C1orf21, C1orf210, C3, C3AR1, C5AR1, C6orf132, C6orf58, C9orf152, C9orf72, CA12, CA2, CACFD1, CACHD1, CACNA2D3, CACNB4, CADM1, CADPS2, CALB2, CALCRL, CALD1, CALHM6, CALM1, CALML3, CALML4, CALML5, CALU, CAMK1, CAMK2D, CAMK4, CAMKK2, CAMSAP3, CANT1, CAPG, CAPN8, CAPN9, CAPNS2, CAPS, CARD16, CARD9, CASK, CASP1, CAV1, CAV2, CAVIN1, CAVIN2, CAVIN3, CBR3, CBY1, CCDC110, CCDC125, CCDC149, CCDC160, CCDC50, CCDC68, CCDC80, CCDC88A, CCL28, CCL3, CCL3L1, CCL4, CCL4L2, CCL5, CCN1, CCN2, CCNA2, CCNB2, CCND1, CCR1, CCR10, CCR2, CCR4, CCR6, CCR7, CCSER1, CD14, CD151, CD160, CD163, CD180, CD19, CD1C, CD1D, CD1E, CD2, CD200, CD22, CD24, CD244, CD247, CD248, CD27, CD28, CD300A, CD300C, CD300E, CD300LF, CD302, CD320, CD33, CD36, CD37, CD38, CD3D, CD3E, CD3G, CD4, CD40, CD40LG, CD5, CD52, CD59, CD6, CD63, CD68, CD69, CD7, CD72, CD74, CD79A, CD79B, CD82, CD84, CD86, CD8A, CD8B, CD9, CD93, CD96, CD99, CDA, CDC20, CDC42BPA, CDC42EP1, CDC42EP2, CDC42EP4, CDC42EP5, CDC42SE1, CDC45, CDC50B, CDC6, CDCA2, CDCA7L, CDCA8, CDH1, CDH23, CDH3, CDK1, CDK14, CDK2AP1, CDKN1A, CDKN1C, CDKN3, CDS1, CDT1, CEACAM1, CEACAM3, CEACAM5, CEACAM6, CEBPA, CEBPD, CENPA, CENPF, CENPM, CENPU, CEP15, CEP41, CEP55, CEP78, CES1, CES3, CFB, CFD, CFH, CFI, CFL1, CFP, CFTR, CGNL1, CGREF1, CHAD, CHDH, CHI3L2, CHKA, CHL1, CHMP4C, CHPF, CHPT1, CHRM1, CHRM3, CHST12, CHST15, CHST2, CHST9, CIBAR1, CIITA, CIMAP1B, CITED4, CKAP2L, CKAP4, CKB, CKLF, CLCN5, CLCNKB, CLDN1, CLDN10, CLDN12, CLDN22, CLDN23, CLDN3, CLDN4, CLDN7, CLDN8, CLDND1, CLEC10A, CLEC11A, CLEC12A, CLEC2B, CLEC4A, CLEC4E, CLEC5A, CLEC7A, CLIC1, CLIC2, CLIC3, CLIC4, CLMB, CLMN, CLNK, CLSPN, CLU, CMA1, CMBL, CMC1, CMTM2, CMTM4, CMTM8, CMYA5, CNKSR1, CNN2, CNN3, CNOT12, CNTNAP3B, COBL, COBLL1, COL16A1, COL17A1, COL19A1, COL21A1, COL4A5, COL7A1, COL9A3, COPRS, COPZ2, CORO1C, COTL1, COX7A1, COXFA4L3, CP, CPA3, CPE, CPED1, CPNE5, CPPED1, CPVL, CRABP2, CRACR2A, CRACR2B, CRB3, CREB3L1, CREB3L2, CREB3L4, CREB5, CREG1, CRELD2, CREM, CRIM1, CRIP1, CRIP2, CRISP2, CRISP3, CRISPLD1, CRISPLD2, CRTAM, CRTAP, CRYAB, CRYM, CSF1R, CSF2RA, CSF2RB, CSF3R, CSGALNACT1, CSN3, CSRNP1, CSRNP3, CSRP2, CST3, CST7, CSTA, CTDSPL, CTLA4, CTNNA1, CTNNAL1, CTNND1, CTSB, CTSC, CTSD, CTSF, CTSG, CTSH, CTSL, CTSS, CTSW, CTSZ, CTTN, CTTNBP2NL, CUEDC1, CUX1, CX3CL1, CX3CR1, CXADR, CXCL16, CXCL17, CXCL2, CXCL5, CXCL8, CXCR1, CXCR2, CXCR3, CXCR4, CXCR5, CXCR6, CXXC5, CYB561, CYB561A3, CYB5A, CYB5R2, CYBA, CYBB, CYFIP1, CYP1B1, CYP27A1, CYP2J2, CYP2S1, CYP4X1, CYTIP, DAB2, DAPK1, DAPL1, DAPP1, DDAH1, DDIT4, DDIT4L, DDR1, DEFB1, DEGS2, DENND2B, DENND5A, DENND5B, DENND6B, DEPDC1B, DEPTOR, DERL3, DGKA, DGKI, DHCR24, DHRS7B, DLG3, DLGAP5, DLK2, DLX5, DMBT1, DMD, DMKN, DMRT2, DMRTA1, DMXL2, DNAJB1, DNAJB9, DNAJC10, DNAJC12, DNASE2B, DOCK1, DOCK4, DOCK5, DOK3, DPCD, DPEP1, DPP4, DPY19L3, DPYSL2, DPYSL3, DSC2, DSC3, DSG2, DSG3, DSP, DST, DTHD1, DTL, DTX4, DUSP1, DUSP10, DUSP16, DUSP2, DUSP3, DUSP4, DUSP6, DUSP8, DYNC2I2, DYSF, E2F2, E2F5, EAF2, EBF1, EBI3, ECRG4, ECT2, EEF1A1, EEF1B2, EEF1G, EEF2, EFEMP1, EFHD1, EFHD2, EFNA1, EFNB2, EFS, EGFR, EGLN3, EGR1, EHBP1L1, EHD2, EHF, EIF1, EIF2AK4, EIF3E, EIF4EBP1, EIF4EBP3, ELAPOR1, ELF3, ELF5, ELN, EMILIN2, EML6, EMP1, EMP2, ENAH, ENHO, ENOSF1, ENPP3, ENTPD3, ENTPD8, ENTREP1, EOMES, EPAS1, EPB41L1, EPB41L2, EPB41L3, EPB41L4B, EPCAM, EPDR1, EPHB3, EPHX1, EPN3, EPS8L1, EPS8L2, ERBB2, ERBB3, EREG, ERN1, ERN2, ERRFI1, ESCO2, ESRP1, ETS1, ETS2, ETV1, ETV5, EVL, EYA2, F13A1, F2R, F3, F5, FAAH, FAHD2A, FAM110A, FAM110B, FAM114A1, FAM131C, FAM13C, FAM162B, FAM171B, FAM174B, FAM177B, FAM20A, FAM229B, FAM3B, FAM3D, FARP1, FAS, FAT1, FAT2, FAT3, FAU, FBLIM1, FBLN1, FBP1, FBXL8, FBXO16, FCER1A, FCER1G, FCER2, FCGBP, FCGR1A, FCGR2A, FCGR2B, FCGR3A, FCGR3B, FCGRT, FCHSD2, FCMR, FCN1, FCRL1, FCRL2, FCRL3, FCRL5, FCRL6, FCRLA, FDCSP, FERMT1, FES, FGD2, FGF13, FGFBP1, FGFBP2, FGFR2, FGFR3, FGGY, FGL2, FGR, FHL2, FICD, FILIP1L, FKBP11, FKBP1A, FKBP2, FKBP5, FKBP9, FLNA, FLNB, FLT3, FLT3LG, FMNL2, FMO1, FMO2, FMO5, FMOD, FN3K, FNBP1L, FOLH1, FOLR1, FOLR3, FOS, FOSB, FOXA1, FOXC1, FOXI1, FOXI2, FOXM1, FOXP1, FOXP3, FOXQ1, FPR1, FPR2, FRK, FRMD4B, FSCN1, FST, FSTL1, FTH1, FTL, FUCA1, FURIN, FUT2, FUT3, FUT6, FXYD3, FXYD5, FXYD6, FYB1, FYN, G0S2, GAA, GAB1, GABARAP, GABARAPL1, GABRP, GADD45B, GALE, GALNT12, GALNT18, GALNT3, GALNT4, GALNT5, GALNT6, GALNT7, GAPDH, GAPT, GAREM1, GAS2L1, GAS6, GAS7, GASK1B, GATA2, GATM, GBP5, GCA, GCAT, GCNT3, GCSH, GFPT1, GFUS, GGCT, GGT6, GIMAP4, GIMAP5, GIMAP7, GINS2, GJB1, GJB5, GK5, GLB1L2, GLCE, GLDC, GLDN, GLI3, GLRX, GLT1D1, GLUL, GLYATL2, GMDS, GMPPB, GMPR, GNA11, GNA15, GNAI1, GNAI2, GNB4, GNG11, GNG12, GNG2, GNG7, GNLY, GNMT, GNPNAT1, GNPTAB, GOLGA2, GOLM1, GOLPH3L, GPAT3, GPBAR1, GPNMB, GPR12, GPR183, GPR25, GPR34, GPR65, GPR87, GPRC5A, GPRC5B, GPRC5C, GPRC5D, GPRC6A, GPT, GPT2, GPX3, GPX8, GRHL1, GRHL2, GRIA2, GRINA, GRK3, GRN, GSAP, GSDME, GSN, GSTA1, GSTK1, GSTO1, GSTO2, GSTP1, GSTZ1, GTF3C1, GTSE1, GULP1, GXYLT2, GZMA, GZMB, GZMH, GZMK, GZMM, H1-0, H3-3A, H3-3B, H3C3, HAMP, HCAR2, HCK, HCST, HDAC9, HDLBP, HEPACAM2, HERPUD1, HES1, HES4, HHEX, HID1, HINT1, HIPK2, HK3, HLA-A, HLA-B, HLA-C, HLA-DMA, HLA-DMB, HLA-DOA, HLA-DOB, HLA-DPA1, HLA-DPB1, HLA-DQA1, HLA-DQA2, HLA-DQB1, HLA-DRA, HLA-DRB1, HLA-DRB5, HLA-E, HMGB1, HMGB2, HMGCS2, HMOX1, HNMT, HOMER2, HOMER3, HOOK1, HOPX, HPGD, HPGDS, HPSE, HRH2, HSD11B2, HSD17B2, HSD17B8, HSH2D, HSP90AA1, HSP90B1, HSPA1B, HSPA4L, HSPA6, HTRA1, HVCN1, HYI, ICA1, ICAM1, ICAM4, ICOS, ID2, ID3, ID4, IDH1, IER2, IER3, IER5, IFI27, IFI30, IFI44L, IFIT1, IFIT2, IFIT3, IFITM1, IFITM2, IFITM3, IFNGR2, IFNLR1, IFT22, IGF1, IGF2R, IGFBP2, IGFBP4, IGFBP5, IGFBP6, IGFBP7, IGSF21, IGSF3, IGSF6, IKZF2, IL13RA1, IL17RA, IL17RC, IL18, IL18RAP, IL19, IL1B, IL1R2, IL1RN, IL20RA, IL20RB, IL23A, IL2RA, IL2RB, IL2RG, IL32, IL33, IL33R, IL34, IL4R, IL6R, IL6ST, IL7R, IMPA2, INHBA, INPP4B, INSR, IQSEC2, IRAK3, IRF2BP2, IRF4, IRF5, IRF6, IRF8, IRS2, IRX1, IRX2, IRX3, IRX4, IRX5, ISOC2, ITGA1, ITGA2, ITGA4, ITGAM, ITGAX, ITGB1, ITGB2, ITGB4, ITGB5, ITGB8, ITIH5, ITM2A, ITM2B, ITM2C, ITPKB, ITPRID2, JAK1, JAK2, JAML, JCHAIN, JDP2, JSRP1, JUN, JUNB, JUP, KANK2, KAZALD1, KAZN, KCNE3, KCNJ15, KCNK1, KCNK5, KCNK6, KCNMA1, KCNN4, KCNS3, KCTD1, KCTD12, KCTD14, KCTD3, KDELR3, KDM1B, KDM6B, KHDRBS3, KIAA0513, KIAA0930, KIAA1217, KIF13A, KIF23, KIF2A, KIF2C, KIFC1, KIR3DL1, KIT, KITLG, KLC3, KLF2, KLF4, KLF5, KLHL23, KLK1, KLK11, KLK12, KLK7, KLK8, KLRB1, KLRC1, KLRC2, KLRC3, KLRC4, KLRD1, KLRF1, KLRG1, KLRK1, KNL1, KRT13, KRT14, KRT15, KRT17, KRT18, KRT19, KRT23, KRT5, KRT6B, KRT7, KRT8, KRTCAP3, KYNU, LACTB, LAG3, LAIR2, LAMA3, LAMA4, LAMB2, LAMB3, LAMC2, LAPTM4A, LAPTM4B, LAPTM5, LARP1B, LARP6, LAT2, LCK, LCN2, LDHB, LDLRAP1, LDOC1, LEF1, LEPROTL1, LGALS1, LGALS2, LGALS3, LGALS3BP, LGALS7, LGALS9, LGMN, LHFPL2, LHFPL7, LILRA1, LILRA2, LILRA5, LILRA6, LILRB1, LILRB2, LILRB3, LILRB4, LIMCH1, LIME1, LIPH, LITAF, LMAN1L, LMCD1, LMNA, LMO2, LMO7, LOXL4, LPCAT1, LPCAT2, LPO, LRATD1, LRG1, LRGUK, LRIG3, LRMDA, LRP1, LRP11, LRP5, LRP6, LRRC25, LRRC26, LRRC31, LRRK1, LRRK2, LRRN3, LSR, LST1, LTB, LTB4R, LTBP2, LTBR, LTC4S, LTF, LTK, LURAP1L, LXN, LY6D, LY86, LY96, LYAR, LYL1, LYN, LYZ, MAB21L3, MACC1, MACROD1, MACROH2A1, MAFB, MAGED1, MAGI1, MAGIX, MAL, MAL2, MALL, MANEA, MANF, MANSC1, MAOA, MAOB, MAP1LC3A, MAP3K13, MAP3K8, MAP7, MAPK1, MAPRE2, MARCKS, MARVELD1, MARVELD3, MATK, MB, MBOAT2, MCC, MCEE, MCEMP1, MCF2L, MCFD2, MCTP1, MCTP2, MCUB, MDFI, MDK, ME1, MEF2B, MEF2C, MEFV, MEGF9, MEI1, MEIS2, MERTK, MESP1, MET, METRN, METRNL, MFAP2, MFSD6L, MGAM2, MGAT5, MGLL, MGP, MGST1, MGST2, MIA, MICALL2, MILR1, MIPEP, MIPOL1, MISP3, MKI67, MLPH, MMP14, MMP25, MMP7, MNDA, MORC4, MORN2, MPEG1, MPP1, MPV17L, MPZL1, MPZL2, MRAP2, MS4A1, MS4A2, MS4A4A, MS4A6A, MS4A7, MSLN, MSMB, MSN, MSR1, MSRB1, MT-ATP6, MT-CO1, MT-CO2, MT-CO3, MT-CYB, MT-ND1, MT-ND2, MT1E, MT1F, MT1M, MT1X, MT2A, MTA1, MTMR11, MTURN, MTUS1, MUC1, MUC15, MUC16, MUC19, MUC20, MUC5B, MXD1, MXD3, MXRA5, MYBL1, MYBL2, MYBPC1, MYCL, MYCN, MYH14, MYL12A, MYL12B, MYL9, MYO10, MYO15B, MYO1B, MYO1C, MYO1D, MYO5B, MYO5C, MYO6, MYOF, MYOM2, MYRIP, MZB1, NAALADL2, NACA, NADK, NAGA, NAGK, NAGLU, NAIP, NAMPT, NANS, NAV1, NAV2, NBEA, NBL1, NBPF14, NCAM1, NCAPG, NCF1, NCF2, NCF4, NCKAP1, NCKAP5, NCOR2, NCR1, NCR3, NDFIP1, NDFIP2, NDRG2, NEBL, NECTIN2, NECTIN4, NEDD4L, NEIL3, NEK6, NELL2, NET1, NEURL1, NFAM1, NFATC2, NFE2, NFIA, NFIB, NFIC, NFIX, NFKBIA, NFKBIZ, NGFR, NHERF1, NHERF2, NHSL2, NHSL3, NIBAN2, NIBAN3, NICOL1, NINJ1, NIPAL2, NKG7, NKX2-3, NKX2-6, NKX3-1, NLRP12, NLRP3, NOL3, NOP53, NOPCHAP1, NOSIP, NOSTRIN, NOTCH2, NOTCH3, NPAS2, NPC2, NPDC1, NPIPB15, NPM1, NPY1R, NQO1, NR2F2, NR2F6, NR3C1, NR4A1, NR4A2, NR4A3, NREP, NRG1, NRGN, NT5DC2, NT5E, NTN4, NUCB2, NUDT16, NUDT8, NUP214, NUPR1, NXPE2, OAS1, OAZ1, OCLN, ODAM, OGFRL1, OLFML2B, OLFML3, OLR1, OMD, OPHN1, OSBPL10, OSBPL11, OSBPL1A, OSBPL5, OSCAR, OSMR, OTX1, OVOL2, OXNAD1, P2RX1, P2RX5, P2RY12, P2RY13, P2RY14, P3H2, P3H3, P4HA2, PABPC1, PACRG, PACSIN3, PADI4, PAIP2B, PAK1, PAK4, PALD1, PALLD, PALMD, PAPSS2, PARD3, PARM1, PARP8, PARVA, PASK, PAWR, PAX5, PAX9, PBX1, PBXIP1, PCBD1, PCCA, PCDH1, PCDH9, PCLAF, PCLO, PCYOX1, PDE1C, PDE3B, PDE4D, PDE8B, PDGFA, PDGFC, PDIA3, PDIA5, PDK1, PDK4, PDLIM1, PDLIM3, PDLIM4, PDPN, PDZK1IP1, PEBP4, PECAM1, PEMT, PER1, PERP, PEX7, PFKFB4, PFN1, PFN2, PGAP4, PGCKA1, PGD, PGLS, PGM3, PHACTR1, PHACTR2, PHGDH, PHLDA1, PHLDA2, PHLDA3, PHYHD1, PI16, PI3, PIERCE2, PIGR, PIK3IP1, PIK3R3, PILRA, PIM3, PIP, PIP5K1B, PITPNA, PITX1, PKHD1L1, PKIB, PKIG, PKM, PKP1, PKP2, PKP3, PKP4, PLA2G2A, PLA2G2C, PLA2G4A, PLA2R1, PLAAT2, PLAAT4, PLAC8, PLAGL2, PLAU, PLAUR, PLBD1, PLCB4, PLD1, PLD4, PLEK, PLEKHB1, PLEKHF1, PLEKHF2, PLEKHG1, PLEKHO1, PLEKHS1, PLIN5, PLK3, PLLP, PLOD2, PLP2, PLPP2, PLPP5, PLS1, PLS3, PLSCR4, PLTP, PLXDC2, PLXNB2, PLXNC1, PMAIP1, PMEPA1, PMP22, PNOC, PNPLA4, PODXL, PODXL2, POF1B, POU2AF1, POU2F2, PPFIBP1, PPIC, PPL, PPM1H, PPP1R13L, PPP1R14A, PPP1R15A, PPP1R16A, PPP1R1B, PPP1R9A, PPT1, PRAM1, PRDX4, PRELID1, PRF1, PRICKLE1, PRKAA2, PRKAR2B, PRKCA, PRKCD, PRKCH, PROK2, PROM1, PROM2, PRR15L, PRR4, PRR7, PRRG4, PRSS22, PRSS23, PRSS8, PRXL2A, PSAP, PSD3, PTAFR, PTGDR, PTGER4, PTGES, PTGFRN, PTGR1, PTGS1, PTGS2, PTH2R, PTHLH, PTK2, PTK7, PTMA, PTMS, PTN, PTPN12, PTPN14, PTPRC, PTPRE, PTPRF, PTPRG, PTPRK, PTPRN2, PTPRZ1, PXDC1, PYCARD, PYCR1, PYGL, PYHIN1, QKI, QPCT, QRSL1, QSOX1, RAB11FIP1, RAB13, RAB17, RAB25, RAB27B, RAB31, RAB32, RAB38, RAB3D, RAC1, RAC2, RAC3, RACK1, RAD51, RAI14, RAI2, RALGPS2, RAP1B, RAP1GAP, RARB, RARRES1, RARRES2, RASAL1, RASAL2, RASD1, RASEF, RASGRP3, RASGRP4, RASSF2, RASSF4, RASSF6, RBFOX2, RBM39, RBM47, RBMS3, RBP1, RBP7, RBPJ, RBPMS, RCAN2, RCAN3, RCN1, RDH10, RELB, RERG, RESF1, RETN, RETREG1, RGS1, RGS10, RGS16, RGS18, RGS2, RGS3, RHBDL2, RHCG, RHEX, RHOB, RHOBTB3, RHOC, RHOV, RHPN2, RIN1, RIN2, RIN3, RIPK4, RNASE1, RNASE2, RNASE4, RNASE6, RNASEK, RND3, RNF128, RNF130, RNF144B, RNF150, RNF152, RNF214, RNF39, ROGDI, ROPN1B, RORA, RORC, RPL10, RPL10A, RPL11, RPL12, RPL13, RPL13A, RPL14, RPL15, RPL17, RPL18, RPL18A, RPL19, RPL21, RPL22, RPL24, RPL26, RPL28, RPL29, RPL3, RPL30, RPL31, RPL32, RPL34, RPL35A, RPL36, RPL36A, RPL37, RPL38, RPL39, RPL4, RPL41, RPL5, RPL6, RPL7, RPL7A, RPL8, RPL9, RPLP0, RPLP1, RPLP2, RPS11, RPS12, RPS13, RPS14, RPS15, RPS15A, RPS16, RPS18, RPS2, RPS20, RPS21, RPS23, RPS25, RPS26, RPS27, RPS27A, RPS28, RPS3, RPS3A, RPS4X, RPS5, RPS6, RPS6KA2, RPS7, RPS8, RPS9, RPSA, RRAGD, RRAS, RRBP1, RRM2, RSAD2, RSPH3, RTKN2, RTN1, RUBCNL, RUNX2, RUNX3, RXRA, RYR2, S100A1, S100A10, S100A11, S100A12, S100A13, S100A14, S100A16, S100A2, S100A4, S100A6, S100A8, S100A9, S100B, S100P, S1PR1, S1PR5, SAA1, SAA2, SAA4, SACK1B, SAMD3, SAMD4A, SAMHD1, SAP30, SARAF, SASH1, SAT1, SATB1, SCARA3, SCARB2, SCD, SCGB2A1, SCGB3A1, SCIMP, SCIN, SCNN1A, SCNN1B, SCUBE2, SDC1, SDC2, SDC4, SDCBP2, SDF2L1, SDR16C5, SDSL, SEC11C, SEC24D, SECTM1, SEL1L3, SELENBP1, SELENOM, SELENOP, SELL, SEMA3C, SEMA3E, SEMA4A, SEMA4B, SEPTIN10, SERF2, SERINC2, SERPINA1, SERPINA11, SERPINA3, SERPINB1, SERPINB5, SERPINF1, SERTAD4, SESN1, SEZ6L, SEZ6L2, SFN, SFRP1, SGK1, SGTB, SH2D1A, SH2D1B, SH2D2A, SH2D4A, SH3BGRL2, SH3BGRL3, SH3BP4, SH3RF1, SH3RF2, SH3YL1, SHANK2, SHB, SHCBP1, SHMT1, SHROOM3, SHTN1, SIDT2, SIGLEC1, SIGLEC10, SIGLEC6, SIGLEC9, SIL1, SIRPA, SIRPB1, SIRPG, SIT1, SIX1, SIX2, SKAP2, SLA2, SLAMF1, SLC11A1, SLC11A2, SLC12A2, SLC12A8, SLC13A2, SLC15A3, SLC15A4, SLC17A9, SLC1A3, SLC1A4, SLC1A5, SLC22A17, SLC22A23, SLC22A3, SLC24A4, SLC25A29, SLC25A37, SLC25A4, SLC26A2, SLC29A1, SLC2A10, SLC2A6, SLC31A1, SLC31A2, SLC34A2, SLC35A1, SLC35A3, SLC35F3, SLC37A2, SLC39A11, SLC39A7, SLC39A8, SLC41A2, SLC43A2, SLC44A3, SLC44A4, SLC4A10, SLC4A11, SLC5A1, SLC60A1, SLC6A14, SLC6A8, SLC6A9, SLC7A5, SLC7A7, SLC7A8, SLC8A1, SLC9A2, SLC9D1, SLCO2B1, SLFN5, SLIT2, SLIT3, SLITRK6, SLPI, SMAD1, SMAD7, SMAD9, SMAP2, SMARCA1, SMARCD3, SMCO4, SMIM1, SMIM14, SMIM22, SMIM31, SMIM33, SMIM41, SMIM5, SMPDL3A, SMPX, SMR3B, SNAI2, SNCA, SNCG, SNX10, SNX2, SNX22, SNX29, SNX7, SNX9, SOBP, SOCS3, SOD2, SOD3, SORBS2, SORT1, SOSTDC1, SOX10, SOX15, SOX2, SOX4, SOX7, SOX9, SPAG16, SPAG4, SPARC, SPARCL1, SPATA18, SPATS2, SPATS2L, SPDEF, SPECC1, SPI1, SPIB, SPINK2, SPINK5, SPINT1, SPINT2, SPN, SPOCK1, SPOCK2, SPON2, SPP1, SPR, SPRY1, SPTSSA, SPTSSB, SRARP, SREBF1, SRGAP1, SRGAP3, SRGN, SRSF7, SSPN, SSR3, SSR4, ST14, ST3GAL4, ST6GALNAC1, ST6GALNAC4, STAB1, STAG3, STAM, STAP1, STAP2, STARD10, STATH, STEAP1, STEAP2, STEAP4, STING1, STMN1, STON2, STRBP, STX11, STX7, STXBP2, STXBP6, SULF2, SULT1A1, SUN2, SUSD3, SVIL, SWAP70, SYBU, SYK, SYNE1, SYNE2, SYNE4, SYNGR1, SYT1, SYT13, SYT17, SYT8, SYTL2, SYTL3, TACC2, TACSTD2, TAGLN, TALDO1, TAMALIN, TANC1, TBC1D16, TBC1D30, TBC1D4, TBC1D8, TBC1D8B, TBC1D9, TBX21, TBX3, TBXAS1, TC2N, TCEA3, TCEAL2, TCEAL3, TCEAL9, TCF4, TCF7, TCF7L2, TCIM, TCL1A, TCN1, TCTN1, TEAD1, TENT5A, TENT5B, TENT5C, TESPA1, TET1, TEX9, TF, TFAP2A, TFCP2L1, TFDP2, TFEC, TFF1, TFF3, TFPI, TFPI2, TGFB1, TGFBI, TGFBR3, THBS1, THEMIS, THEMIS2, THNSL2, THSD4, TIAM1, TIGIT, TIMP1, TIMP2, TIMP3, TINAGL1, TINCR, TIPARP, TJP1, TJP3, TK1, TKT, TLCD4, TLE1, TLE5, TLR10, TLR2, TLR4, TLR8, TM4SF1, TM6SF1, TM7SF2, TM9SF3, TMC4, TMC5, TMED3, TMEM123, TMEM125, TMEM141, TMEM150C, TMEM170B, TMEM171, TMEM176A, TMEM176B, TMEM178A, TMEM184A, TMEM213, TMEM214, TMEM220, TMEM265, TMEM45A, TMEM45B, TMEM51, TMEM54, TMEM61, TMEM8B, TMEM91, TMEM92, TMEM98, TMIGD2, TMPRSS11E, TMPRSS13, TMPRSS2, TMPRSS3, TMPRSS4, TMSB10, TMSB4X, TMT1A, TNC, TNF, TNFAIP2, TNFAIP3, TNFRSF10C, TNFRSF11A, TNFRSF11B, TNFRSF13B, TNFRSF13C, TNFRSF17, TNFRSF18, TNFRSF19, TNFRSF21, TNFRSF25, TNFRSF4, TNFRSF8, TNFSF10, TNFSF13, TNFSF13B, TNS1, TNS4, TOB1, TOM1L1, TOP2A, TOX, TOX3, TP53INP1, TP63, TPBG, TPD52L1, TPM1, TPM2, TPPP3, TPSAB1, TPSB2, TPSD1, TPST2, TPT1, TPX2, TRABD2A, TRADD, TRAPPC5, TRAT1, TREM1, TREM2, TRIB1, TRIM2, TRIM29, TRIP10, TRIP6, TRIQK, TROAP, TRPM4, TRPV4, TSC22D1, TSEN54, TSHZ2, TSKU, TSPAN1, TSPAN12, TSPAN13, TSPAN15, TSPAN3, TSPAN33, TSPAN6, TSPAN8, TSPO, TST, TTC38, TTC39A, TTLL7, TTN, TTYH3, TUBB2A, TUBB6, TUSC1, TUSC3, TXK, TXNDC15, TXNDC5, TYMP, TYMS, TYROBP, UACA, UAP1, UBB, UBE2C, UBE2D1, UBE2F, UBE2J1, UBXN11, UGGT2, UHRF1, UNC5B, UNC93B1, UPK3A, USP54, VASN, VAV3, VCAN, VEGFA, VIM, VMO1, VPREB3, VSIG10L, VSIG2, VSIG4, VSIR, VSNL1, VTCN1, VWA1, VWA5A, WARS1, WDR72, WFDC1, WFDC2, WFS1, WIPI1, WLS, WNK2, WNT5B, WWC1, WWC2, WWTR1, XBP1, XCL1, XCL2, YAP1, YBX3, YIPF2, YIPF6, YWHAQ, ZAP70, ZBTB16, ZBTB32, ZBTB7C, ZC3H12A, ZDHHC1, ZDHHC9, ZEB2, ZFP36, ZFP36L2, ZFYVE21, ZNF318, ZNF385A, ZNF462, ZNF467, ZNF683, ZNF703, ZNF704, ZNF750, ZWINT, ZYX
Column: jciinsight-8-167490-s103.xls-Supplementary_Data_5_top50Diffe-gene
Caption: Supplemental table 5

Genes (7): CCR4, CD69, CTLA4, CXCR3, CXCR6, ITGA1, PDCD1
Column: jciinsight-8-167490-s102.pdf-0-TRM_UP
Caption: Supplemental data

Genes (8): CCR7, CX3CR1, EOMES, KLF2, S1PR1, S1PR5, SELL, TBX21
Column: jciinsight-8-167490-s102.pdf-0-TRM_DOWN
Caption: Supplemental data

Paper: PMC10243796
